Paper: PMC6663987
Source: Rummagene, which extracts columns of genes from supplementary tables. Genes are given as human symbols even where the study used another organism, and not in the table's order.

Column: Table_2.xlsx-Sheet1-Unnamed_8
Caption: in tonsils of C strain vaccinated pigs compared to mock inoculated pigs (Table 2, **Supplementary Table 2**)  Click here for additional data file
Genes (101): MICALL1 KRT4 RHEBL1 PAPPA RNF213 CA4 TNC IL36R RSAD2 S100A14 OLFM4 ADAMTS17 FAM3B HBEGF KCNE4 SLC2A12 AASS PARP12 LIPG CNFN AREG MUC21 CXCL10 ZNF449 PGRMC2 STC1 KRT23 UBE2L6 ZCWPW1 SLCO4C1 OASL TDRD7 IFI27 TRANK1 ZBP1 MX2 OSBPL6 GPR87 CD109 SPATA22 TENM3 P3H2 RNASEL IFIT1 TPRG1 TRIM21 LYZL4 DAAM2 EPSTI1 TEX14 HERC5 IFIT3 VIT DHX58 DNTT ISG15 CLDN17 TNFSF10 KCNJ8 SPINK5 CD207 DDX60 GSTA1 EIF2AK2 GPR63 ETV7 MX1 FAM25A PLEKHA7 MAL AXL CHRDL1 SLC7A8 IFIT5 IL15 IFIH1 PLEKHH2 KCNIP1 IFIT2 SPRR1A SLC16A1 ACOT7 UBA7 GBP2 IFI44 TNFSF8 SFR1 LRCH2 TMEM100 LHFPL6 LGALS7 ARHGAP10 KRT78 CSTA LGALS4 SH2D4A USP18 NRXN1 LRG1 CDHR4 CLHC1

Column: Table_1.xlsx-Sheet1-Unnamed_9
Caption: genes were differentially regulated; 255 genes were down-regulated and 193 genes upregulated (Table 1, **Supplementary Table 1**)  Click here for additional data file
Genes (339): MSR1 C1QTNF6 PTGES GPM6A KBTBD7 RAB27B TRAPPC2L TMEM141 MSRB1 CD68 PREX2 DDX60 MAOA ALKBH7 ACOXL EIF2AK2 FDXACB1 CHRM5 ABHD17A ACOT8 YIF1B NMRK1 PDE4DIP PKIA MCM8 FAM114A2 ALOX5AP ERF TOR2A TMEM205 PER2 EGFLAM SETX TBCE DNASE1L1 VLDLR SUSD6 CTNNA2 GALNTL5 ZNF418 NME3 ARL2 ZNF391 TFE3 DNAL4 CYBA MX1 CCDC88A NDUFS8 MGMT MRPS2 CITED2 EPB41L4B PXMP4 ANO5 IL18BP GALK1 MAFB ADHFE1 CXCL11 EMC6 EPCAM KCNJ1 ZNF239 PFDN5 PHPT1 TRMT1L ZNF791 RRAS IFT38 AKAP1 MYADM LY6G6F PTPRCAP TFB2M SELPLG MYO1A BCAS4 MRPS12 PTPRO RIGI PTRHD1 PDCL MATCAP2 PARP9 PIN1 ALOX5 PLN PRTFDC1 FAM168A ADM5 ZNF432 CCSER1 BPGM NDUFB11 IFI44 SRRM2 ASNSD1 TMEM42 HSPB6 LITAF SFRP5 DHX37 DUSP15 S1PR2 INVS UBE2J2 TGFB1 YIF1A IRAK2 HMCN1 ORAI3 JPT1 ADAMTS6 RNASEL SLAMF8 SDR16C5 HMGA1 IFIT3 NOSIP MRPL52 KIF21A EFCAB7 NDUFA11 H3C6 VKORC1 CCL14 FCGRT THAP6 GPR75 CNST PTAFR DDT NLRP3 PTGDS POLE3 DPYS EDARADD RETN KCNE1 NUMA1 PRKD2 MZB1 PDLIM4 FRAS1 HBQ1 SORCS1 CEP78 ETHE1 PRAF2 ISG15 EGR1 ZNF850 ETV2 SCAND1 PLD4 RAD51AP1 FLT3LG GRIN3A FAM120C PLA2R1 TMEM178B MRPL53 TNN H2AC21 GOLGA3 DMAC1 GPRASP3 IL15 WDR35 SCGB3A1 RPGRIP1 CCDC62 CCDC124 AGTRAP TNFRSF12A EXPH5 HAUS8 ALDH18A1 NRM PLCXD3 DPM2 TMEM134 BTBD8 CEP112 RIOK2 TTC39A RAD54B SLC16A2 GRAP ZBTB35 TARS1 ANKRD22 PPARGC1B PJA1 LTC4S PIGT TDRD1 PPAT EPHA7 ANKMY2 RPGR MAVS SLC35D2 SNX16 DYNC2LI1 SLC24A4 ZFP36L2 ZNF527 KBTBD3 DNPH1 MFAP2 COX8A CHM KRTCAP2 ACKR3 MEOX1 PGBD1 HYAL3 IFIT5 PTPRS DNASE2 EXOSC4 PVRIG ATOX1 SPRYD4 HGF DNM3 CLPP USP18 MRC1 RPUSD3 UBE2S HSPB1 GDPGP1 CROT AP2S1 LTA TAX1BP3 ATP6V0C MX2 NDUFS6 SSU72 ADAM7 POLR2L TMEM176B ZNF546 IFIT2 H2AC14 KANK1 MIF MRPL43 ARMCX5 PAK1IP1 C5AR1 DHX58 HOOK1 ZFP36 EYA3 BCL2L14 SYS1 PCP4L1 WDR89 LNX2 ZNF462 PLCL1 TOPORS SERTAD2 FMN1 SNRPA CHODL CRTC2 MTDH GZMM SLC35C1 MBLAC2 MRPL27 SRXN1 GCG TRAPPC6B ITGAX NXPH2 POLR2I OR10J1 PAM CDKN2A RTL6 IGFBP6 BCL2L15 TBC1D22A TTC21B GPD2 SNRPB SPART ADGB ECSCR ODF2L CCDC170 ANKRD39 CEP55 MIDN PDE5A DTX3L CREB5 ALKBH6 ALDH1L2 ATP5F1D MAGEH1 DERL3 RHOG OGFOD2 HSD17B14 LPXN ATP6V1F ABCA5 CENPQ DHX40 SCLT1 PRXL2B RIMKLB TMEM178A CMTM7 EDEM1 TMEM160 IFIT1 AKT1S1 CCDC43 HERC5 SFR1 G6PC3 PGRMC2 OSGIN2 GHR RSAD2 CHCHD10 BCL9 DPM3 GAPT ZNF709

Column: Table_3.xlsx-Sheet1-Unnamed_8
Caption: expressed less in the vaccinated animals compared to the mock inoculated group (Table 3, **Supplementary Table 3**)  Click here for additional data file
Genes (110): ALOX5 GMPR ISG15 ALDH1L2 TLR3 SIDT2 CD5L IL6 MX1 IFIT3 CDHR4 ACOD1 STXBP1 MROH2B IRF7 DDX25 LRP1 CHI3L2 TRIM26 SLC16A1 HBEGF DAPL1 CCL22 DHX58 SULT2A1 EOMES SLC6A12 SFRP2 NT5E ETV7 NRG1 DTX3L PCDH15 TNFSF10 FAM169A PPP4R4 MORC3 ANXA8 OAS1 SLPI TMEM100 ABCA8 USP18 LIN7A OAS2 ATF3 MX2 RNF24 SCNN1A AZGP1 F13A1 FCGR1A CD300C BST2 POPDC3 BPIFA1 MBNL3 TREM1 AXL FCN1 IFI44 LIPC FAM111B IFI27 HSPA1A LNX1 GZMB CHI3L1 HAVCR2 IL21 PARP12 PTPRO ART3 HK3 TENT5A RIGI IFIT1 CHRNA9 MASP1 EHHADH CD101 TP53BP2 XKR9 GDAP1 DYNC2H1 TRANK1 IFIT5 RGS5 CHRM3 CTSZ ABCD4 ABTB2 HERC5 PLEKHA7 SOCS3 UBE2L6 TFEC RSAD2 DDX60 RANBP3L KLRG1 CACNB4 DNTT ETV1 CASP1 RNF213 LBP ADAMTS1 CD274 GZMK
